Paper: PMC9872771
Source: Rummagene, which extracts columns of genes from supplementary tables. Genes are given as human symbols even where the study used another organism, and not in the table's order.

Column: 41573_2022_Article_618.nxml--Target
Caption: Selected allosteric phosphatase modulatorsSHP2PTP1BWIP1MKP5EYA2
Genes (5): DUSP10, EYA2, PPM1D, PTPN1, PTPN11
